Paper: PMC9632577
Gene lists read by software from the paper's tables and supplementary files (Rummagene). Names were converted to human gene symbols, whatever the organism studied; row order is not kept.

Column: 41467_2022_34061_MOESM9_ESM.xlsx-Supplementary_Data_6a-Supplementary_Data_6a_Differentially_expressed_genes_between_M_tb-infected_vs_M_tb-uninfected_infants_among_all_infants
Caption: influence on gene expression. After differential gene expression analysis (Supplementary Fig. 3a, Supplementary Data **6a**)  Supplementary Data 6
Genes (799): MAN1A1, TARS2, AFG1L, BAG3, TRA2A, IDO2, MCM10, TET3, IFI35, MMS19, CNOT3, SPDYA, UMPS, NARF, INPP5E, NUMA1, AK2, KRI1, TBC1D24, LOC400499, FCSK, SARAF, RNF227, HSBP1L1, ZNF318, LOC102723451, CASTOR2, SERPINE2, DYNC2I1, SLC60A2, LRRC37B, FCRLA, DENND2D, CPLX1, RPS20, CTC1, CDC6, UBXN1, HLA-DPB1, PARK7, SYNPO2, ARL6IP4, MCM2, PACS2, EFCAB12, L2HGDH, EIF2AK4, TNFRSF13B, OAS2, RBM39, NPIPB4, ALDH18A1, NPAS2, CCR2, TNFRSF10D, ABCD4, NME1, DGKG, ELP3, LY86, TTLL5, ENOSF1, PALB2, MCM5, ALDH1B1, TMTC4, SEL1L3, RPAIN, POP1, CNTROB, INTS7, SAFB2, UBE2QL1, UCHL1, PLA2G4B, ENPP4, KCTD3, TMEM128, BMP1, GYPC, GPATCH2, MEMO1, CLDN15, CABP4, PEX11B, FCF1, C21orf140, VRK1, UCP2, TREML1, PPP2R2D, SRSF11, FUT8, ZDHHC21, CCDC50, SRCAP, SLC5A10, KAT6A, ARHGEF7, BAG2, TRIM24, LPL, DCTPP1, STAT5B, MZB1, DNA2, NIPSNAP3A, ABCG1, FUT7, TAP2, STARD3, MTERF4, ASMTL, SH2D4A, ZDHHC11B, RTKN, CHD3, SUV39H2, CNRIP1, ATRAID, CCDC57, PGM2L1, SKIC3, GOLGA8K, POLD4, DCLRE1C, TRIM37, SPG7, AP1B1, TSN, NAP1L5, TUT4, MED18, FBXO10, RCC1L, NACA, USP49, PINLYP, ZFP36L2, INPP5K, CACNB2, MAP4K2, SKA2, GALNT10, RASGRP3, GLDC, TMA16, DDT, CSTF2, ZNF444, CLEC2B, METTL22, BTBD6, PHB1, EPDR1, AMPD2, FAM184B, NUGGC, HECTD2, GNPTG, ZDHHC13, LRRC39, PDE8A, ALKBH4, KDM5B, PROZ, PLD4, TNFRSF17, EHD3, TMEM14A, EAF2, RNF149, ILF3, LAMA5, HP1BP3, BCL2L11, ZFP69B, KRABD4, PKD2L2, MMRN1, APBA3, LOC124906010, PNPLA2, IFT56, PABPC4, RAD51C, ISOC2, DCP1B, KRABD5, CD70, VAV2, ABAT, GPAM, HLA-DRA, COG5, TOR3A, CYB561, ENO3, ERF, PIH1D1, CSNK1G2, PHKB, DGAT1, RBM5, KIF16B, FAM193B, ARHGAP21, ALS2CL, SRSF5, GCNT1, NAT1, MPC2, BCAS4, TRUB2, ELAC2, ZBED2, ARMC6, CA2, RMDN2, HNRNPDL, SUV39H1, PKP4, FCGR2B, AP1S3, CDC34, ENDOD1, PABPC1, BST2, RAD51AP1, RBM4, CCDC71L, PHEX, PEBP1, TCF7L1, MOB1A, ZFP90, RNGTT, RAC3, ACRBP, NNAT, APEH, HNF1B, AP3M2, SPINK1, N4BP2L1, CBLN3, POFUT2, UBE2V1, LRCH4, PPAT, ALDH4A1, ODR4, AKT3, MYCBP, GUK1, PTK7, SREBF1, MAP3K2, ZNF316, TASL, CHKA, ANKZF1, ICMT, INSL3, MAPK8IP3, CIART, PARM1, LAMP5, UQCRHL, BOD1, TCERG1, PHRF1, SLC25A4, TIPIN, IFIH1, ZNF35, ACVR1B, MNDA, ZNF26, ZNF160, LARS2, TAS2R3, MRRF, RASA3, DNAJC10, DISC1, GJC1, PIP5K1B, TIGD5, SLC75A1, PTOV1, UBLCP1, TMEM191C, MRPS5, SH3D19, RPS16, FIBP, SC5D, WDR19, PDXDC1, HLA-DQA2, MCM4, CD247, RFC4, BAK1, KBTBD2, CYTH1, HID1, YPEL3, VPS8, EML4, THG1L, GTF2H3, POT1, OVGP1, RWDD2A, CCDC25, SCRN1, IVNS1ABP, MAK, PRDX3, TSEN15, CETN2, SFSWAP, TRMT10B, TMEM97, ZNF747, NEDD8, IRS2, PHTF1, MBNL3, MACIR, PGBD2, IFIT1, TRIM69, CWC25, PATL2, CHEK1, RASGRP2, ZNF28, CFL2, DPPA4, SRGAP2, RFTN2, ARHGEF1, PDSS2, QNG1, LY6G5C, GEMIN7, RLF, RPL10, MRPS9, SPIB, ATG14, BOLA3, AMZ1, GLIPR1L2, TAFAZZIN, TYW1B, MINK1, ZNF391, MAFK, MAPK12, GINS3, MRM2, ZNF790, CCDC93, HEATR6, CHAF1B, ZNF394, CDC14B, NDUFC2, COMMD2, SLC35D1, IFI27, ACOT7, GALNS, LEAP2, SLAMF9, SLC39A11, ENTR1, H3C6, HMBOX1, CFAP36, TSPAN31, FAABTP, MMD, CEMIP2, DAZAP1, ERICH3, WDR73, CIB1, GMEB2, PABPC3, PHACTR4, BRI3BP, ANKS3, HAUS4, KMT5C, PLAC8L1, PADI2, PLCL1, ZNF678, GDPD3, BCAR3, CAMK2N1, PNKP, WDR59, FOXK1, NPIPA9, TCF25, THNSL2, MX2, CIRSR, CAMKK1, TRABD2A, POLDIP2, RAI1, TIPE1, CAPS2, RPS6, HLA-DPA1, FEN1, CYTH3, SLC8B1, BATF2, PROB1, ANKRD6, ZNF274, SH3PXD2A, SULT1A4, CIITA, AICDA, SGCB, ATXN7L2, LUC7L3, COG8, PRMT6, PIGL, DNAJC15, DAB2IP, PTP4A3, KLHL14, LMCD1, FAM111B, CDH1, TESC, HESX1, VWDE, IRAK1BP1, SNRPF, DARS2, ZNF704, TUFM, NRN1, RNF44, MEF2C, LSM6, CD1C, TCAP, KBTBD8, PELI2, PGAP6, GPR15, POLR3G, KDM3A, SETD1B, NSL1, PPP1R3D, TMEM230, GATAD2B, MAN1B1, ZWILCH, KLC4, PSMB2, CCNL2, DHTKD1, PLEKHA7, RIPOR1, UPP1, TNFRSF14, OPRD1, YIPF5, MRPL19, ARFIP1, GIGYF1, DLAT, VGLL4, CFAP97D2, MBD6, NAV2, MPIG6B, ZBTB32, ILKAP, RAD52, GAN, EED, TMEM161B, SRI, WDR26, PPIL1, PARP6, YY2, SLC22A5, PAXBP1, POLM, GTF3C6, IDNK, ADAMTS10, PTPA, SESN1, GATM, RPS27, MCCC2, HLA-DOA, SCD, ATG16L2, RIMS3, RBM6, ZNF213, RGCC, NEK4, KLHL6, GANC, ORMDL3, AIMP2, HIC2, SORBS3, RANBP10, SYNPO, ASXL1, E4F1, IGFBP2, TRIM68, CEND1, IFIT2, PNISR, MAP1LC3B2, AIM2, NUDT16, USP3, LANCL2, POPDC1, PASK, TMEM154, ELMO1, GINS1, SOX4, NPHP3, PARP1, CXCL1, GDAP1L1, EIF3CL, ZSWIM3, UBE2L3, PRKCA, USP35, SLC12A3, MBIP, MRPL35, OAZ3, METTL15, POLA1, ZNF232, RASA2, ZDHHC4, ERG28, YY1AP1, UBXN10, CRTC2, MLXIP, KRT72, KLHL24, KLC1, PRIM2, OTOF, BHLHA15, MGMT, TBX19, EIF2B4, EML6, SETD5, CYP2E1, PDP2, VIPR1, RABEP2, MSL3, FGL2, NAA10, BRCA1, RTEL1, LMBR1L, CXCL6, TTC17, BCL2L13, CHGB, ATG4B, PRDM10, RBM25, USF2, NAALADL1, RORB, GOLGA1, HAUS1, LCN8, IDE, GPCPD1, SLC35A5, BACE2, ENTPD1, SNRPC, KDM7A, KDM6B, EIPR1, IDUA, BBIP1, TMEM216, GYG1, SREK1, MSH3, TYW3, TMEM62, LTBP3, DCUN1D2, HPS6, SOX6, FAM167A, BBS12, CLK3, MPHOSPH8, AAK1, SLC36A4, CDK10, SCIMP, NELFA, KLHL36, PACS1, USP5, SLC22A17, CINP, FNBP4, MGAT4B, SMAD1, SKI, TTPAL, TENT5A, ARHGAP9, ZNF331, TSFM, SNRPD1, EFCAB11, NABP2, CBR1, ME3, GPAT2, SMC2, COQ5, SEMA4C, ANKRD11, NKTR, LRRC75A, SLC51A, SRRM1, SIGLEC6, CLK1, ZBTB42, MGAT3, TRMT2B, GYPE, TEFM, TOM1L2, NOL4L, IER3IP1, ZNF718, CDK11A, PTPRN2, MSANTD4, HELLS, SPARC, CRAMP1, DOK7, GNA11, ARID4B, CD74, NXT2, MYLIP, TDRD12, DST, GMPR, BRD3OS, PRPF39, AFDN, RPS21, RUFY4, GEN1, ZNF619, PIK3IP1, CCL13, SLC35C1, EIF4E3, FBXO39, PANK4, PRDM11, TENT5C, ELP6, SLC16A9, CPSF2, LSMEM1, CPNE3, CDK16, WHAMM, MSRB1, KIF26B, RFC3, RFX2, TAS2R19, NECAP1, CCNG1, DDX39B, GOT2, JPT1, CCDC154, ZBED1, NPIPB5, RSRC2, PDIK1L, PSKH1, RSPH9, NCR3, SERINC1, SHMT1, SNCA, GOLGA8A, JADE3, FXYD5, CENATAC, DPP3, STARD7, SLC35A4, ARHGEF17, CLBA1, TMPRSS9, FAAH2, JUP, SRRM2, SCFD2, EML3, NUP37, PRR14, GPRIN1, AKAP17A, SLFN12, XTBD1, RHOBTB3, NLRP1, OLFM2, CDK5RAP3, PLEKHG7, C6orf136, ARRDC2, ASF1A, ZKSCAN7, LONP1, SLC6A13, RBSN, PRR7, AOC3, LUC7L, DECR1, RICTOR, CHST10, TNFSF10, BCO2, ZNF532, MCM8, RIMKLB, JCHAIN, COL11A2, SENP7, USP36, RITA1, KCNJ11, RGL4, POGLUT2, YWHAQ, DIP2C, RILPL1, OXCT1, PSME4, ACTG1, CDH24, DCLRE1A, RAB8A, CDHR3, TBC1D10A, CFAP92, LRRC34, CCDC126, NAT9

Column: 41467_2022_34061_MOESM9_ESM.xlsx-Supplementary_Data_6a-Unnamed_7
Caption: influence on gene expression. After differential gene expression analysis (Supplementary Fig. 3a, Supplementary Data **6a**)  Supplementary Data 6
Genes (801): RCC1L, CHD3, KRABD5, LOC102724971, ORMDL3, MRPL19, FOXK1, RAB8A, SFSWAP, SRCAP, BOLA3, INSL3, SCIMP, HP1BP3, CCDC93, RASGRP2, NKTR, DNAJC15, ARL6IP4, TSPAN31, PLEKHG7, NAV2, DGKG, KBTBD2, SLC35D1, CSNK1G2, NAT1, SLC75A1, AP3M2, SESN1, LAMP5, ZNF444, ANKZF1, MAFK, SNRPF, POLR3G, ARHGEF1, BTBD6, CXCL6, PLEKHA7, PRR7, SETD1B, TTC17, LCN8, USP5, ZDHHC11B, ZKSCAN7, LEAP2, GPAM, TTPAL, NAALADL1, AK2, CAMK2N1, ANKS3, MEF2C, SCFD2, PDSS2, POLD4, SPDYA, TMEM97, SRSF11, RAC3, AKT3, BAG2, GCNT1, RMDN2, SEL1L3, POGLUT2, PIGL, YY2, MMRN1, AAK1, TAS2R19, FAM184B, GPCPD1, BACE2, H3C6, INPP5E, MEMO1, SOX6, GEMIN7, NABP2, PDE8A, GNPTG, USP3, MPIG6B, SERINC1, ZNF232, SMAD1, RORB, MRPS5, TMEM14A, ARHGEF17, AMPD2, KLHL24, ELMO1, PLA2G4B, TNFRSF13B, ME3, CHKA, NPIPB3, PTPRN2, PGAP6, TMEM128, RPS16, TCF25, TDRD12, COG8, PIK3IP1, YWHAQ, FCF1, CYTH1, PADI2, CABP4, WDR59, PRR14, EED, RASA2, SLC5A10, EIPR1, IRS2, CRAMP1, PSME4, BCAS4, RNGTT, TENT5C, SHMT1, AMZ1, HESX1, ARHGEF7, SENP7, RTEL1, TBC1D10A, PGM2L1, NUDT16, GDPD3, CHGB, DECR1, ENO3, LANCL2, SNRPC, HLA-DPA1, ATG4B, MAP3K2, PELI2, SRRM2, PACS2, CCNG1, PASK, FUT7, ACTG1, BRCA1, RLF, CDC34, MCM8, ABCG1, BCL2L11, SLC8B1, ZFP36L2, ZNF318, BOLA2-SMG1P6, ALKBH4, LUC7L, MCM2, PDXDC1, HAUS1, MCM4, ZFP90, DST, TBC1D24, TOR3A, IRAK1BP1, MX2, WDR19, WDR26, DOK7, PARP6, IVNS1ABP, RASA3, KBTBD8, CCL13, SLC51A, ZNF160, METTL15, EML4, CLBA1, ZFP69B, QNG1, PLD4, SMC2, NDUFC2, VAV2, TRUB2, MAP1LC3B2, PHRF1, ILF3, RSPH9, VIPR1, ARFIP1, KRABD4, DAZAP1, ZSWIM3, CA2, SLC39A11, ILKAP, TBX19, JPT1, AICDA, CCNL2, RFX2, HEATR6, UBE2QL1, HNRNPDL, SYNPO2, POLDIP2, YPEL3, VPS8, FAM167A, DCTPP1, PRDX3, DDT, CD247, TTLL5, GATM, OPRD1, EIF3CL, USP49, PRMT6, GPATCH2, IDNK, CDC14B, RBSN, CIB1, RFC4, LTBP3, LRRC75A, TUFM, SEMA4C, ACOT7, KLHL14, CEND1, ZBTB32, CCDC57, SORBS3, LY6G5C, TASL, CPSF2, RGCC, DGAT1, RGL4, PARP1, BAG3, SLC35A5, DDX39B, NUP37, ZNF213, GMPR, PHACTR4, PIH1D1, CLK1, CTAGE8, GANC, OXCT1, EIF2B4, SULT1A4, NARF, GINS1, PPAT, FAM193B, GALNS, ALDH4A1, ZBED1, EFCAB12, ZNF26, PAXBP1, BBIP1, YIPF5, COQ5, MRM2, STARD7, KLHL6, FAAH2, NNAT, RAD51C, MYCBP, SLC6A13, E4F1, TRMT2B, KDM5B, GOLGA1, ISOC2, PNISR, ENTPD1, JCHAIN, OLFM2, GYPC, PRKCA, RPS20, MAN1A1, MBIP, ERICH3, TRMT10B, TIPIN, PPP1R3D, DCP1B, PATL2, RFTN2, PARK7, SLC25A4, SRRM1, TEFM, AIMP2, ZBED2, SERPINE2, RIPOR1, TSN, TCAP, NLRP1, ZNF718, RBM4, MGAT4B, NCR3, CRTC2, AIM2, SRSF5, GATAD2B, GNA11, TMEM62, ZWILCH, SRI, XTBD1, PNKP, ALDH1B1, TARS2, CFL2, IDE, INPP5K, MAK, LSM6, FEN1, PANK4, KMT5C, SLC36A4, CLEC2B, OVGP1, ENOSF1, MPC2, FBXO39, TAS2R3, MSH3, CDK10, GMEB2, SKI, LRCH4, ZNF274, ZNF704, KLC1, SKA2, SREK1, GPRIN1, PHTF1, FAM111B, SREBF1, NOL4L, NPIPB4, CINP, DCLRE1A, ZDHHC13, CFAP97D2, CDK11A, CNOT3, EHD3, ELP3, ASMTL, ASXL1, POLA1, MYLIP, TMA16, SCRN1, CLK3, EML3, RPL10, FCGR2B, GLDC, KCNJ11, CIRSR, PGBD2, LMBR1L, GLIPR1L2, PROB1, TNFRSF14, SLC22A17, OAS2, DENND2D, TUT4, RNF149, FBXO10, CBLN3, BOD1, PABPC3, PNPLA2, RILPL1, CBR1, PTK7, ATG14, MNDA, MPHOSPH8, DARS2, TMEM161B, UCP2, L2HGDH, CDK5RAP3, RFC3, RPS6, CYP2E1, OTOF, DHTKD1, N4BP2L1, GALNT10, RPS21, ZNF316, C6orf136, JADE3, RABEP2, PALB2, ACRBP, NUGGC, BCL2L13, BHLHA15, TOM1L2, EFCAB11, SPIB, VGLL4, BATF2, NSL1, ARHGAP21, KAT6A, BRD3OS, TRIM24, LRRC39, CNTROB, SARAF, USP35, UMPS, TRIM68, MLXIP, NECAP1, IDO2, NPIPA9, ARHGAP9, SLC16A9, USP36, SNCA, MSRB1, KCTD3, ICMT, CFAP36, CXCL1, YY1AP1, LY86, SLC22A5, LOC102723451, KIF16B, ENDOD1, TIGD5, ABAT, ANKRD6, NAP1L5, SLC12A3, HLA-DQA2, STAT5B, HLA-DRA, DYNC2I1, PACS1, CD70, MGAT3, ZDHHC21, UCHL1, CACNB2, NAT9, PSMB2, MCM5, VWDE, SPG7, CIITA, NEDD8, MED18, TMEM216, FCSK, MRPL35, PHEX, SCD, SIGLEC6, C21orf140, BMP1, RAD51AP1, PABPC4, GJC1, SRGAP2, MTERF4, GOLGA8A, PEX11B, CFAP92, ELP6, PARM1, RAD52, ALDH18A1, CAMKK1, SKIC3, HNF1B, ARRDC2, CTC1, RTKN, RITA1, AFG1L, LRRC34, PKP4, KIF26B, ADAMTS10, GYG1, HECTD2, EPDR1, POT1, FAABTP, CSTF2, TIPE1, GUK1, FNBP4, ZNF790, GIGYF1, JUP, ARMC6, CDH24, PRPF39, ZNF28, GTF3C6, CWC25, NUMA1, RSRC2, TENT5A, MAN1B1, DNAJC10, SC5D, IDUA, PLAC8L1, APEH, PROZ, ZNF35, EIF4E3, HELLS, HAUS4, DAB2IP, ABCD4, SUV39H1, NACA, GPR15, PRDM11, SAFB2, ZBTB42, IFI35, STARD3, APBA3, MSL3, SLC35A4, AOC3, CEMIP2, SYNPO, NIPSNAP3A, SLC35C1, DIP2C, SH3PXD2A, PABPC1, LUC7L3, SLAMF9, ZNF331, PLCL1, CYTH3, IFIT1, SOX4, CHST10, DCUN1D2, ATG16L2, RNF227, NXT2, GPAT2, BST2, PINLYP, RBM25, BRI3BP, CDH1, POLM, PPP2R2D, WHAMM, BAK1, HLA-DOA, IGFBP2, CHAF1B, PTOV1, NPAS2, HMBOX1, SLFN12, PTP4A3, MBD6, EML6, THNSL2, RPS27, WDR73, LAMA5, DPPA4, RAI1, FGL2, FXYD5, GDAP1L1, ZNF394, COG5, VRK1, NRN1, CCDC71L, AP1B1, SH2D4A, ATXN7L2, KRT72, CD74, PRDM10, BCAR3, NELFA, TYW1B, THG1L, ZNF619, HLA-DPB1, OAZ3, SPINK1, IFIH1, ERG28, PTPA, SUV39H2, ALS2CL, CNRIP1, MRRF, IER3IP1, MRPS9, BCO2, CCDC25, MBNL3, FCRLA, NPHP3, UPP1, MMD, NME1, EAF2, ZNF391, LONP1, CCR2, RBM6, SGCB, ATRAID, USF2, IFT56, MCM10, MAPK12, UQCRHL, SLC60A2, TSFM, NAA10, AP1S3, RHOBTB3, MSANTD4, PRIM2, TSEN15, TNFRSF17, TCF7L1, KDM3A, SPARC, CHEK1, PHKB, IFI27, CYB561, CDC6, CCDC154, EIF2AK4, GOLGA8K, PIP5K1B, RICTOR, CCDC126, ZDHHC4, IFIT2, SETD5, CDHR3, DCLRE1C, TRIM69, METTL22, SNRPD1, CPLX1, RBM5, INTS7, PSKH1, GOT2, ACVR1B, TREML1, RIMS3, CPNE3, HIC2, TMTC4, AFDN, ODR4, RIMKLB, IGL, ANKRD11, HSBP1L1, KDM7A, TRIM37, PHB1, ELAC2, UBE2V1, ARID4B, TMPRSS9, CASTOR2, CLDN15, POP1, GAN, TET3, HID1, RBM39, NPIPB5, TAP2, LSMEM1, TMEM230, CIART, TRA2A, LRRC37B, TNFRSF10D, GINS3, DPP3, FUT8, UBLCP1, FIBP, MGMT, BBS12, LPL, ENPP4, TMEM191C, RNF44, AKAP17A, SH3D19, DLAT, RASGRP3, PDP2, LARS2, UBE2L3, TESC, CETN2, GEN1, CDK16, POPDC1, CCDC50, RWDD2A, HPS6, TRABD2A, MCCC2, POFUT2, COL11A2, RPAIN, MZB1, ERF, TYW3, UBXN1, PKD2L2, TNFSF10, MINK1, DNA2, MAPK8IP3, LMCD1, GTF2H3, COMMD2, RANBP10, TCERG1, MAP4K2, UBXN10, ZNF747, ZNF532, ZNF678, PPIL1, KLC4, TMEM154, RUFY4, MOB1A, MMS19, CENATAC, NEK4, KRI1, PEBP1, KLHL36, KDM6B, PDIK1L, ASF1A, DISC1, CD1C, ENTR1, CAPS2, GYPE, MACIR

Column: 41467_2022_34061_MOESM17_ESM.xlsx-Fig_4-Fig_4b
Genes (443): MTMR7, CAPG, SPEN, ADSS2, PHF23, PRKCQ, SERPINB1, NUDCD3, IDI1, POLA2, TSPOAP1, CD22, UFL1, XK, MGST1, MRTO4, GDI2, HDAC9, ARID4B, ELOVL1, AIFM2, SPDL1, COPZ2, WIZ, KLF6, BICRA, TBC1D23, TENM1, SOX30, SLC4A7, ALAS1, SRBD1, FOXP3, EXTL3, LCP2, RRAGD, RBM6, SLC9A3, TLE2, CYB5R4, PNPLA4, CHI3L2, FARP2, SLC6A13, M6PR, LAMP2, GNAI3, ARSD, MYLK, RAB27B, TNFRSF17, ATOSB, ST3GAL1, UPF1, SCML1, PPP1R12A, PIK3CB, MTMR11, SPRTN, MAP4K3, LUC7L, SH2D2A, FNIP2, TNFRSF12A, EIF4B, TMCC3, GINM1, APBA3, ANLN, RPS20, BRCA1, ALOX5, RRM2B, DAPK2, METTL22, TTC19, RNF19A, ATG2B, ZNF263, EHD3, SLAMF7, TRAPPC6A, ARHGAP31, RNF126, USP28, TBXAS1, GALC, PAFAH1B1, PARP12, RB1CC1, GGCT, TTC27, WWTR1, FBXO42, FAM168A, OSBPL5, RPUSD1, HFE, BID, MAP4, GDE1, ZNF207, CEP68, BOD1L1, NDUFAF7, PNKP, FUT8, POU2F2, ALDH3B1, HCCS, KDM4A, GOPC, ANK1, RAD52, LAP3, ADCK1, VPS41, AK2, KMT2C, VCAN, SP100, MCUR1, TAB2, DDX11, TNFRSF1A, CD74, LASP1, IBTK, GCLM, HEXB, IFFO1, VCL, RASGRF1, SNX11, NDC1, SAMD4A, LARS2, APBA2, GCLC, TM7SF3, NEO1, CS, OFD1, WDR18, ARHGAP44, ADAT1, POLR1A, NSMAF, OPN3, RFC2, ARID4A, ATP9A, VRK2, PHF7, PER3, SLC4A8, HERPUD1, ARFGEF1, ZMYND11, H6PD, CSDE1, PLXND1, RNH1, TOMM34, NUB1, RECQL, SLC7A9, GPRC5A, QSER1, ZFX, MARK4, CD99, RHBDF1, TKTL1, FYN, CDC42, CYBA, WDR3, OAT, SFSWAP, ABCB4, PTBP1, SEC61A1, PHPT1, USP13, SOX8, DEPDC1, TNFRSF9, DGAT2, SKAP2, REV3L, SOAT1, CDKL3, GCFC2, ACAA1, HGF, BCLAF1, POLDIP2, ABHD5, PDE4A, ZBTB32, CROCC, SCMH1, LTK, PDIA5, CDON, FUZ, KIF1B, YIPF1, ITGAL, UBE3C, NOP58, ANKS1A, STAB1, RNF14, MSMO1, SLC9A7, CROT, MSR1, THRAP3, ELMO2, KARS1, PRDM1, MBTPS2, DGKA, KDM1A, STEEP1, PLEKHG6, SLC2A3, AKAP8L, MYLIP, ITIH4, FAS, TMEM161A, ZBTB11, CD6, PACC1, PLEKHB1, TMEM176A, ZFYVE16, ZZZ3, CUL1, OSBPL3, LAS1L, PPP2R5A, BMAL2, PKP2, LIMA1, HAGH, SLC11A1, CRY1, TIMP2, ANKIB1, TYMP, ATP6V1H, MTA3, USP36, CNTLN, RPL18, MAP2K3, SLC39A9, LAMC2, ACSM3, PRDM11, RNF216, BCAS1, THAP3, MXD1, MAMLD1, SYNE2, FAR2, CLK1, ADAM28, KDM5D, YAF2, WNK1, VEZT, MTMR1, HOMER3, NADK, ITGA3, IL32, ALDH18A1, DGKG, SCYL3, IP6K2, PHLDB1, UBR2, STAP1, NR1H3, FAM184B, ST7L, PHRF1, AGPS, DEF6, ADRB1, SPPL2B, UTS2, NNAT, WDR37, CALCRL, SLC30A9, GBA2, APPBP2, ACP3, IPO5, GIPR, PABPC1, POLQ, BIRC3, RBM5, GEMIN8, EIF2AK2, AP3M2, GUCY1B1, RHBDD2, SLC66A1, GPM6B, CDK11A, TIMCC, IDS, PNPLA6, RTF2, GABARAPL2, MED29, ASPM, HIVEP2, NUP160, RNF4, LPAR2, SLC25A5, POLR3E, NRIP2, MCM10, ELAC2, FGR, USE1, IFNGR1, MSL3, RPAP3, PDK4, CYFIP2, STARD3NL, DCUN1D1, OSBPL7, MRI1, ZNF275, INPP4A, PIGB, U2AF2, DVL2, RC3H2, CD9, CAPN1, WAPL, CDK14, TFB1M, BAIAP3, SPATA20, CTPS2, HS3ST1, RSF1, TBC1D22A, ME1, CREBBP, ZNF76, CD79B, ATP2C1, CRAMP1, CDH1, MCUB, ATP11B, MFAP3, KDM7A, VPS13D, TRAM1, SLC44A1, PRKAR2B, ATOSA, TSPAN17, UFD1, PHTF2, LY75, PRKCH, FUCA2, PSD, PIAS1, PRSS21, CCAR1, TPR, CYB561, UQCRC1, TYROBP, SPATA7, DDX3Y, IFI35, CDC27, PIGV, FHL1, ATP6V0A1, RNF10, SPAG9, FAM114A2, CTNNA1, SPAST, CYTH3, KPNA6, HEATR6, DERA, VIM, ENPP4, SLC4A1, RHOBTB2, TTC17, TNPO3, CD44, COX15, RANBP9, TUBG2, GNA15, ALS2, LDAF1, SLK, ELOA, ISOC2, MASP2, HDAC7, TACC3, ADIPOR2, VAMP3, NUCB2, ELOVL5, JKAMP, BTK, KMT2E, CHPF2, NOP16, ST3GAL6, GRN, UBR7, KITLG, ERP44, BAK1
